Paper: PMC7391634
Gene lists read by software from the paper's tables and supplementary files (Rummagene). Names were converted to human gene symbols, whatever the organism studied; row order is not kept.

Column: 41598_2020_69725_MOESM2_ESM.xlsx-SuppTable_3-Unnamed_1
Caption: between preputial tissue from hypospadias cases and unaffected controls (P < 0.05, Supplementary Table **S1**)  Supplementary tables
Genes (9): EGFL7, HOXD11, LAMA4, LMAN1L, MYBPH, MYO1D, SCARB1, SORBS1, SULF1
